Paper: PMC8068660
Gene lists read by software from the paper's tables and supplementary files (Rummagene). Names were converted to human gene symbols, whatever the organism studied; row order is not kept.

Column: 415_2020_10328_MOESM1_ESM.docx-0-Gene
Caption: Supplementary file1 (DOCX 31 kb)
Genes (16): ACTA1, AMPD1, ATP2A1, CACNA1S, CAV3, CLCN1, CNBP, DMPK, FHL1, GAA, HINT1, KCNE3, KCNJ2, RYR1, SCN4A, SMCHD1
